Paper: PMC5390115 (part 23 of 38)
Source: Rummagene, which extracts columns of genes from supplementary tables. Genes are given as human symbols even where the study used another organism, and not in the table's order.

Column: mmc5.xlsx-HUV1-Unnamed_13
Genes (696): ABCA3, ABCB1, ABI3, ABL2, ABLIM1, ACE, ACER2, ACKR3, ACSL5, ACVRL1, ADAM15, ADAMTS1, ADAMTS18, ADAMTS4, ADAMTS5, ADAMTS9, ADCY4, ADGRF5, ADGRG1, ADGRG6, ADGRL4, ADORA2A, AFAP1L1, AFDN, AGFG2, AKAP13, ALDH1A1, ALDH1A2, ALG10, ALPK3, ALS2CL, ANGPT2, ANKRD55, ANO2, ANXA3, APBB2, APLN, APLNR, APOL1, APOL3, APOL4, ARAP3, ARFGEF3, ARG2, ARHGAP18, ARHGAP20, ARHGAP25, ARHGAP27, ARHGAP31, ARHGAP4, ARHGDIB, ARHGEF15, ARHGEF16, ARHGEF26, ARID5A, ARL11, ARL15, ARRB1, ASB9, ASRGL1, ATG4A, ATP11A, ATP8B1, B4GALT5, BACE2, BCAM, BCL2, BCL6B, BEND7, BMP6, BMX, BNC1, BST2, C1QTNF5, C1orf115, C1orf21, C2CD4B, CABLES1, CACNG6, CACNG8, CADPS2, CALCRL, CALM1, CARD11, CARD8, CASP10, CASP12, CBLB, CBX2, CCDC69, CCDC85A, CCDC88C, CCL14, CCM2L, CCRL2, CD109, CD200, CD34, CD40, CD93, CDC14A, CDH13, CDH5, CDK17, CDYL2, CEMIP2, CEP68, CFI, CGNL1, CHD7, CHN2, CHST1, CLDN14, CLDN5, CLDN7, CLEC14A, CLEC1A, CLMB, CLSTN3, CNKSR3, CNOT6L, COBLL1, COL27A1, CPA3, CPNE5, CPNE8, CPXM2, CRACD, CRACDL, CRIM1, CRIP2, CRISPLD1, CRTAC1, CSF2RB, CTTNBP2NL, CXCL16, CXCR4, CYB561, CYP1A1, DAAM1, DAB2, DAPK1, DBNDD1, DENND11, DENND3, DEPP1, DGKD, DGKH, DIAPH2, DIPK1B, DIPK2B, DLL4, DMTN, DOCK4, DOCK6, DOCK8, DOCK9, DOK3, DPEP1, DRC11, DTNBP1, DYNLT5, DYSF, ECSCR, EDN1, EDNRB, EFCAB14, EFEMP1, EFNA1, EFR3B, EGFL7, EGLN3, EHD4, EIF2B2, ELMO1, EMCN, ENPP4, EPB41, EPB41L4A, EPHB1, EPOR, EPS8L1, ERC2, ERG, ERN1, ERV3-1, ESAM, ESM1, ETS1, EXOC3L1, EXOC3L2, EXOC6, F11R, F2RL3, FABP4, FABP5, FAM107A, FAM124A, FAM124B, FAM156B, FAM219A, FAM241A, FAM78A, FERMT3, FES, FGD4, FGD5, FGD6, FIGNL2, FILIP1, FKBP1A, FLI1, FLNB, FLT1, FLT4, FMNL3, FOSL2, FOXO1, FRMD4B, FRY, FUT1, FZD4, GAB1, GABBR2, GABRR2, GARRE1, GAS2L3, GASK1B, GATA2, GATA3, GBGT1, GCNT2, GDF3, GDPD5, GFOD1, GIMAP1, GIMAP1-GIMAP5, GIMAP2, GIMAP4, GIMAP5, GIMAP6, GIMAP7, GIMAP8, GIPC2, GIPC3, GJA4, GMFG, GNG11, GNGT2, GPHRB, GPIHBP1, GPR143, GPR146, GPR160, GPR4, GPRC5B, GPRIN3, GPX3, GRAP, GRAPL, GRB10, GRM2, GRPEL2, GSDMC, GSTM1, GSTT1, HCLS1, HECW2, HEG1, HES2, HES4, HHEX, HHIP, HID1, HIP1, HLA-E, HLX, HMCN1, HOPX, HOXA10, HOXA11, HOXA7, HOXA9, HOXB7, HOXD1, HOXD3, HOXD4, HOXD8, HOXD9, HS6ST3, HSPA12B, HSPG2, HTRA3, HYAL2, ICA1, ICAM2, IFI27, IGF1, IL15RA, IL27RA, IL32, IL33, IL3RA, IL4I1, IL6ST, INHBB, INPP5D, INSR, IPO11, IQCJ-SCHIP1, IRAK2, ITGA5, ITGA6, ITPKB, ITPR3, IVNS1ABP, JAG2, JAK1, JCAD, KANK3, KCNC4, KCNJ2, KCNK1, KCNN3, KDR, KIAA0040, KIAA1549L, KIAA1671, KIF19, KIF26A, KIT, KLF2, KLF7, KLHL13, KLHL6, KLK6, KRT7, KSR2, L3MBTL3, LAMA3, LAMA4, LAPTM5, LBH, LDB2, LDLRAD2, LEFTY2, LGALS9, LHX6, LIMCH1, LIMK2, LIMS3, LLGL2, LMO2, LMTK1, LPCAT2, LRRC70, LRRC8B, LRRK1, LUZP1, LXN, LYL1, LYN, LYVE1, MAFF, MAGI1, MALL, MANSC1, MAP3K11, MAP3K3, MCAM, MCF2L, MECOM, MEF2C, MEGF6, MEIS2, MERTK, MFHAS1, MFNG, MFRP, MFSD6, MGAT4A, MGST2, MID1, MID2, MKI67, MMP1, MMRN1, MMRN2, MPZL2, MTARC1, MTMR12, MYCN, MYCT1, MYEOV, MYO10, MYO1D, MYO1E, MYO5A, MYO5C, MYRIP, MYZAP, N4BP3, NBEA, NBEAL2, NDST1, NEDD9, NEURL1B, NFATC1, NFATC2, NFIB, NHERF2, NHSL2, NLRC3, NLRP1, NLRP2, NOD1, NOS3, NOTCH4, NOVA2, NOX4, NPDC1, NPR1, NR4A1, NR5A2, NRARP, NRCAM, NRG3, NRGN, NRP2, NRROS, NUAK1, OAS1, OAS2, OAS3, OIT3, OSBPL10, P2RY2, PALD1, PALMD, PANX2, PCDH1, PCDH10, PCDH12, PCDH17, PCSK6, PDE10A, PDE2A, PDE4B, PDE4D, PDGFB, PDGFD, PECAM1, PGF, PHEX, PHOSPHO2-KLHL23, PI16, PIEZO2, PIGZ, PIK3C2A, PIK3C2B, PIK3CG, PIM3, PIR, PITPNM2, PKD1L1, PKHD1L1, PKN3, PLCB1, PLCB2, PLCG2, PLD1, PLEKHG1, PLEKHG5, PLVAP, PLXNA2, PLXND1, PMCH, PNP, PODXL, POLA1, PPM1F, PPP1R13B, PPP1R16B, PPP1R26, PRCP, PRDM1, PREX1, PREX2, PRG2, PRKAR2B, PRKCH, PRMT2IP, PROCR, PROX1, PRR29, PRR5L, PTGER3, PTGS2, PTP4A3, PTPN14, PTPRB, PTPRE, RAG1, RALA, RALGAPA2, RAMP2, RAP2A, RAPGEF1, RAPGEF2, RAPGEF3, RAPGEF4, RAPGEF5, RASAL3, RASGRP3, RASIP1, RASSF2, RASSF9, RCAN1, RDX, RELT, REPS2, RESF1, RFLNB, RGCC, RGPD1, RGPD2, RGS5, RHOF, RHOJ, RHPN1, RIMKLB, RMND5A, RNASE1, RNF122, RNF144B, RNF19A, ROBO4, RORA, RP1L1, RPH3AL, RPP25, RPS6KA2, RPS6KL1, S1PR1, S1PR4, SAMD9L, SAMSN1, SASH1, SCARF1, SCHIP1, SCUBE1, SEC14L1, SEL1L3, SELE, SEMA3F, SEMA6B, SERPINB9, SH2D3C, SH3BP5, SH3TC1, SHANK3, SHE, SHROOM2, SHROOM4, SHTN1, SIRPA, SIRPB2, SLC12A2, SLC18B1, SLC23A2, SLC29A1, SLC2A6, SLC35F2, SLC38A1, SLC39A14, SLC43A3, SLC46A3, SLC4A7, SLC7A1, SLCO4A1, SMAD1, SMN2, SNRK, SOX13, SOX17, SOX18, SOX7, SP6, SP8, SPAG1, SPINT1, SPNS2, SPOCK1, SPTA1, SPTBN2, SPTBN5, SSH2, ST3GAL6, ST6GALNAC3, ST8SIA4, STAB1, STARD8, STK32B, STX11, STXBP2, SULF1, SULF2, SVIP, SWAP70, SYBU, SYNGR2, SYNPO, SYT3, TACC1, TACSTD2, TAL1, TBC1D3C, TBC1D4, TCF15, TCF4, TCP11L2, TDRD10, TDRD7, TECPR1, TEK, TFEC, TGFBRAP1, THBS1, THSD1, THSD7A, TIE1, TINAGL1, TIPE1, TIPE3, TJP2, TLE2, TLL1, TM4SF1, TM4SF18, TM6SF1, TMC6, TMC8, TMCC3, TMEFF1, TMEM144, TMEM150C, TMEM163, TMEM255B, TNFAIP1, TNFRSF11A, TNFRSF25, TNFRSF4, TNFSF10, TNFSF18, TNFSF4, TP53I11, TRAF6, TSHZ1, TSPAN15, TSPAN18, TTC13, UBE2J1, UNC13B, UNC13D, USHBP1, USP31, UTRN, VANGL1, VASH1, VAV3, VEPH1, VIP, VPS13A, VSIG2, VSIR, VWF, WSCD1, YPEL2, ZBED3, ZBTB16, ZC3H12C, ZCCHC2, ZDHHC13, ZDHHC14, ZDHHC21, ZKSCAN8, ZNF185, ZNF366, ZNF467, ZNF618, ZNF704, ZNF710, ZNF792, ZNG1E, ZSCAN31, ZSWIM4

Column: mmc5.xlsx-HUV1-Unnamed_14
Genes (765): ABCA3, ABCA5, ABCB1, ABCG1, ABI3, ABLIM1, ACE, ACKR3, ACSL5, ACSS1, ACVRL1, ADAM15, ADAMTS1, ADAMTS18, ADAMTS4, ADAMTS5, ADAMTS9, ADARB1, ADCY4, ADGRF5, ADGRG1, ADGRG6, ADGRL4, ADORA2A, ADPRH, AFAP1L1, AFDN, AGFG2, AKTIP, ALDH1A1, ALDH1A2, ALS2CL, ANGPT2, ANGPTL2, ANO2, ANXA3, APBB2, APLN, APLNR, APOL1, APOL3, APOL4, APOLD1, ARAP3, ARFGEF3, ARHGAP18, ARHGAP25, ARHGAP27, ARHGAP29, ARHGAP31, ARHGAP4, ARHGAP45, ARHGDIB, ARHGEF15, ARHGEF16, ARHGEF26, ARHGEF28, ARID5A, ARL11, ARRB1, ARRDC2, ARVCF, ASB9, ASRGL1, ATF7IP2, ATG9B, ATP11A, B4GALT5, BACE2, BCAM, BCL2, BCL6B, BCOR, BEND7, BMP6, BMX, BNC1, BST2, C1QTNF5, C1orf115, C1orf21, C2CD4B, CABLES1, CACNG6, CACNG8, CALCRL, CALM1, CAPN11, CARD10, CARD11, CARD8, CARMIL2, CASKIN2, CASP10, CASP12, CBLB, CBX2, CCDC69, CCDC85A, CCDC88C, CCL14, CCM2L, CCRL2, CD200, CD274, CD34, CD40, CD93, CDC14A, CDH13, CDH5, CDK17, CDSN, CDYL2, CEMIP2, CEP68, CETP, CFI, CGNL1, CHD7, CHN2, CHST1, CITED4, CLDN14, CLDN5, CLDN7, CLEC14A, CLEC1A, CLIC2, CLMB, CLSTN3, CNKSR3, COBLL1, CORO7, CPA3, CPNE2, CPNE5, CPNE8, CPXM2, CRACDL, CREG2, CREM, CRIM1, CRIP2, CRISPLD1, CRTAC1, CSF2RB, CSGALNACT1, CTC1, CXCL16, CXCR4, CYB561, CYP1A1, DAPK1, DENND11, DENND3, DEPP1, DGKD, DGKE, DGKH, DIPK1B, DIPK2B, DLL4, DMTN, DNAJA4, DOCK4, DOCK8, DOCK9, DOK3, DPEP1, DRC1, DRC11, DTNBP1, DUSP1, DYNLT5, DYSF, ECSCR, EDN1, EDNRB, EFCAB14, EFEMP1, EFNA1, EFR3B, EGFL7, EGLN3, EHD4, EIF2B2, ELMO1, EMCN, ENTPD1, EPB41, EPB41L4A, EPHB1, EPOR, EPS8L1, ERC2, ERG, ERV3-1, ESAM, ESM1, ETS1, ETS2, EXOC3L1, EXOC3L2, EXOC6, F11R, F2RL3, FABP5, FAM107A, FAM110A, FAM110D, FAM124A, FAM124B, FAM156B, FAM167B, FAM174B, FAM219A, FAM241A, FAM78A, FAM89A, FCMR, FERMT3, FES, FGD4, FGD5, FGF12, FIGNL2, FKBP1A, FLI1, FLNB, FLT1, FLT4, FMNL3, FOLH1, FOSL2, FOXO1, FRMD4B, FUT1, FZD4, FZD5, GAB1, GABBR2, GABRR2, GARRE1, GAS2L3, GASK1B, GATA2, GATA3, GATA6, GBGT1, GBP4, GCH1, GCHFR, GCNT2, GDF3, GDPD5, GFOD1, GFOD2, GIMAP1, GIMAP1-GIMAP5, GIMAP2, GIMAP4, GIMAP6, GIMAP7, GIMAP8, GINS3, GIPC3, GJA4, GMFG, GNG11, GPIHBP1, GPR143, GPR146, GPR160, GPR4, GPRC5B, GPRIN3, GRAMD1B, GRAP, GRAPL, GRB10, GRB14, GRIK5, GRM2, GRPEL2, GSDMC, GSTM1, GSTT1, HBEGF, HCLS1, HECW2, HEG1, HES2, HES4, HEY1, HHEX, HID1, HIP1R, HLA-E, HLX, HOPX, HOXA10, HOXA11, HOXA7, HOXA9, HOXB7, HOXD1, HOXD3, HOXD4, HOXD8, HOXD9, HS6ST3, HSD17B2, HSPA12B, HSPG2, HTRA3, HYAL2, ICA1, ICAM2, IFI27, IFIH1, IGF1, IL15RA, IL27RA, IL32, IL33, IL3RA, IL4I1, INHBB, INKA1, INPP5D, INSR, IQCJ-SCHIP1, IRAK2, IRF6, ISG20, ITGA6, ITPKB, ITPR3, IVNS1ABP, JAG2, JAK1, JMJD7-PLA2G4B, KANK3, KCNA5, KCNC4, KCNJ2, KCNJ5, KCNK1, KCNK6, KCNN3, KCNQ1, KDR, KHK, KIAA0040, KIAA1549L, KIAA1671, KIF19, KIF21B, KIF26A, KIT, KLF2, KLHL13, KLHL3, KLHL4, KLHL6, KLK6, KSR2, L3MBTL3, LAMA3, LAMA4, LAPTM5, LBH, LDB2, LDLRAD2, LGALS9, LGR4, LHX6, LIMCH1, LIMK2, LIMS3, LLGL2, LMO2, LMTK1, LOXHD1, LPAR6, LRMDA, LRRC37A, LRRC70, LRRC8B, LRRK1, LXN, LY6H, LYL1, LYN, LYVE1, MAFF, MAFK, MALL, MANSC1, MAP1S, MAP3K11, MAP3K3, MAP4K2, MCAM, MCF2L, MECOM, MEGF6, MEIS2, MFNG, MFRP, MFSD6, MGAT4A, MGST2, MLKL, MMP1, MMP10, MMRN1, MMRN2, MPP1, MPZL2, MPZL3, MROH1, MTARC1, MTMR12, MTSS1, MYCN, MYCT1, MYEF2, MYEOV, MYO10, MYO1D, MYO1E, MYO5C, MYRIP, MYZAP, N4BP3, NAV2, NBEAL2, NEDD4L, NEDD9, NEK10, NEURL1B, NFATC1, NFIB, NHERF2, NHSL1, NHSL2, NLK, NLRC3, NLRC5, NLRP1, NLRP2, NOD1, NOS3, NOSTRIN, NOTCH4, NOVA2, NOX4, NPDC1, NPR1, NR4A1, NR5A2, NRARP, NRG3, NRGN, NRROS, NUAK1, NUDT14, OAS2, OAS3, OIT3, OSBPL10, P2RY2, PALD1, PALMD, PANX2, PARVB, PCDH1, PCDH10, PCDH12, PCDH17, PDE10A, PDE2A, PDE3A, PDE4B, PDE4D, PDGFA, PDGFB, PEAR1, PECAM1, PEDS1, PGF, PHACTR1, PHF10, PI16, PIGZ, PIK3C2B, PIK3CG, PIM3, PIR, PKD1L1, PKHD1L1, PKN3, PKP2, PLCB1, PLCB2, PLCG2, PLD1, PLEKHA1, PLEKHG1, PLEKHG5, PLLP, PLPP3, PLVAP, PLXNA2, PLXND1, PMCH, PNP, PODXL, PPM1F, PPP1R13B, PPP1R16B, PPP1R26, PRCP, PREX1, PREX2, PRG2, PRKCH, PRKD2, PRMT2IP, PROCR, PROX1, PRR29, PRR5L, PTGER3, PTHLH, PTP4A3, PTPRB, PTPRE, PTPRM, PXDC1, RALA, RALGAPA2, RAMP2, RAPGEF1, RAPGEF2, RAPGEF3, RAPGEF4, RAPGEF5, RASAL3, RASGRP2, RASGRP3, RASIP1, RASSF2, RASSF9, RCAN2, RDX, REL, RELT, RESF1, RFLNB, RGCC, RGPD1, RGPD6, RGS5, RHEBL1, RHOJ, RHPN1, RILPL2, RIMBP3, RIMKLB, RIPK3, RNASE1, RNF122, RNF144B, RNF19A, ROBO4, RORA, RP1, RPH3AL, RPP25, RPS6KA2, RPS6KL1, S1PR1, S1PR4, SAMD10, SAMD12, SAMD9L, SAMSN1, SASH1, SCAMP5, SCARF1, SCHIP1, SCN3B, SCNN1G, SCUBE1, SDCBP2, SEC14L1, SEL1L3, SELE, SEMA3F, SEMA6B, SERPINB9, SFI1, SH2D3C, SH3BP5, SH3TC1, SHANK3, SHE, SHROOM4, SHTN1, SIGIRR, SIN3B, SIPA1, SIRPA, SIRPB2, SLC10A6, SLC12A2, SLC16A13, SLC17A9, SLC18B1, SLC1A1, SLC23A2, SLC27A3, SLC29A1, SLC2A6, SLC43A3, SLC46A3, SLC47A1, SLC5A4, SLC7A1, SLCO4A1, SMAD1, SMCO4, SMN2, SNCG, SNRK, SOX13, SOX17, SOX18, SOX7, SP6, SP8, SPAG1, SPATA6L, SPHK1, SPNS2, SPTA1, SPTBN2, SPTBN5, SRGN, SSH2, SSUH2, ST3GAL6, ST6GALNAC3, ST8SIA4, STAB1, STAP2, STARD8, STEAP1B, STK32B, STX11, STX3, STXBP2, STYK1, SULF1, SULF2, SVIP, SWAP70, SYBU, SYNE2, SYNGR2, SYNPO, SYT3, TACSTD2, TAL1, TAMALIN, TBC1D3, TBC1D30, TBC1D3C, TBC1D4, TBC1D8, TCF15, TCIM, TCP11L2, TDRD10, TDRKH, TECPR1, TEK, TFEC, TGFBRAP1, THEM6, THSD1, TIE1, TINAGL1, TIPE1, TIPE3, TJP2, TLE2, TLE6, TLL1, TLNRD1, TM4SF1, TM4SF18, TM6SF1, TMC6, TMC8, TMCC3, TMEFF1, TMEM102, TMEM163, TMEM255B, TMEM37, TMEM62, TNFAIP1, TNFRSF11A, TNFRSF14, TNFRSF25, TNFRSF4, TNFSF10, TNFSF12-TNFSF13, TNFSF4, TP53I11, TPK1, TRIB3, TSHZ1, TSPAN15, TSPAN18, TTC13, UBE2J1, UNC13B, UNC13D, UNC5A, USHBP1, USP31, UTRN, VAMP8, VASH1, VAV3, VEPH1, VIP, VIPR1, VSIG2, VSIR, VWF, WASHC2A, WSCD1, YPEL1, YPEL2, ZBED3, ZBTB16, ZC3H12C, ZCCHC2, ZDHHC13, ZDHHC14, ZMAT1, ZNF101, ZNF185, ZNF366, ZNF467, ZNF704, ZNF710, ZNF792, ZSWIM4

Column: mmc5.xlsx-HUV1-Unnamed_15
Genes (733): AADAC, ABCA3, ABCA6, ABCB1, ABCG1, ABI3, ABRACL, ACE, ACKR3, ACOT11, ACP5, ACVRL1, ADAM15, ADAM23, ADAMTS18, ADAMTS4, ADAMTS9, ADCY4, ADGRG1, ADGRG6, ADGRL4, ADIRF, ADTRP, ALDH1A1, ALDH1A2, ALDH1A3, ALPK3, ALS2CL, AMPH, ANGPT2, ANKRD1, ANKRD50, ANO2, ANOS1, ANXA3, APLN, ARAP3, ARFGEF3, ARHGAP24, ARHGAP27, ARHGAP4, ARHGDIB, ARHGDIG, ARHGEF15, ARHGEF3, ARRB1, ART4, ARVCF, ASB9, ASGR1, ASPM, ASRGL1, ATAD5, ATG4A, ATP11A, AURKB, B3GNT8, BACE2, BCL6B, BEND7, BMP2, BMP4, BMP6, BMX, BNC1, BST2, BTK, BUB1, C11orf91, C1GALT1C1, C1QTNF5, C1QTNF6, C1orf115, C1orf226, CABLES1, CACHD1, CACNG6, CACNG8, CADM3, CALCRL, CARD11, CARD6, CARD8, CASP10, CBX2, CCDC190, CCDC69, CCDC85A, CCDC85C, CCDC88C, CCL14, CCL23, CCM2L, CCNA2, CCNF, CCRL2, CD274, CD55, CD9, CD93, CDC20, CDC45, CDCA2, CDCA8, CDH5, CDK17, CDYL2, CENPA, CEP55, CFAP46, CFI, CGNL1, CHD7, CHN2, CHRNA5, CHST1, CLDN14, CLDN5, CLDN7, CLEC14A, CLEC1A, CLMB, CMIP, COL17A1, COMMD3-BMI1, CPNE2, CPNE5, CPNE8, CPT1A, CRACD, CRACDL, CRIP2, CRISPLD1, CRTAC1, CRYL1, CSF2RB, CSF3, CSGALNACT1, CSRNP1, CTSC, CXADR, CXCL1, CXCL8, CXCR4, CYP1A1, CYP2S1, CYTL1, CYYR1, DACH1, DAPK1, DAW1, DBNDD1, DCHS1, DDIAS, DEPDC1B, DEPP1, DGAT2, DHH, DHRS3, DHRS9, DIO2, DIPK1B, DIPK2B, DIXDC1, DKK1, DLGAP5, DLL1, DMRTA1, DMTN, DOCK4, DOCK6, DOCK8, DOCK9, DUSP23, DUSP6, E2F8, ECSCR, EDN1, EEF1A2, EFEMP1, EFNA1, EFR3B, EGFL7, EHD4, EIF3CL, ELMO1, ELMOD1, EMCN, ENG, EPAS1, EPB41L3, EPB41L4A, EPHA4, EPHB2, EPHB4, EPS8L1, ERC2, ERG, ERV3-1, ESAM, ESCO2, ESM1, ESPL1, EVA1C, EVI2B, EXOC3L1, EXOC6, F11R, F2R, F2RL1, FAM107A, FAM107B, FAM110D, FAM111B, FAM124A, FAM124B, FAM174B, FAM241A, FAM43A, FAM78A, FBLIM1, FBXL13, FERMT3, FGD5, FGF16, FIGNL1, FLI1, FLNB, FLRT2, FLT1, FLT4, FOXO1, FRMD3, FRMD4B, FRMD5, FRY, FUT1, FZD4, FZD5, FZD8, GAB2, GAB3, GABBR2, GASK1B, GATA2, GATA3, GATA6, GBGT1, GBX2, GCKR, GCNT2, GDF6, GDPD5, GFOD1, GIMAP1, GIMAP1-GIMAP5, GIMAP2, GIMAP4, GIMAP6, GIMAP7, GIMAP8, GINS3, GJA4, GJA5, GLCE, GLDC, GMPR, GNGT2, GPR143, GPR37, GPR4, GPX3, GRAP, GRAPL, GRB14, GRIK5, GSDMC, GSTM1, GSTT1, GTSE1, HAPLN3, HBEGF, HCLS1, HECW2, HES1, HES2, HEY2, HHEX, HHIP, HID1, HIP1R, HMOX1, HOPX, HOXA1, HOXA10, HOXA11, HOXA2, HOXA3, HOXA4, HOXA5, HOXA6, HOXA7, HOXA9, HOXB7, HOXD1, HOXD4, HOXD8, HOXD9, HPSE, HS3ST1, HS6ST3, HSPA12B, HSPG2, HTR1B, HTR1D, HYAL2, HYI, ICA1, ICAM2, ID1, ID3, IFFO2, IFI27, IL15RA, IL18BP, IL18R1, IL33, IL33R, IL4I1, IL6, INPP5D, INSYN2B, IQGAP2, ITGA2, ITGA5, ITGA6, ITGB3, ITPR2, ITPR3, JAG2, KANK3, KCNC4, KCNJ2, KCNK1, KCTD12, KDR, KIAA0040, KIAA1671, KIF21A, KIF26A, KIF9, KLF2, KLHL13, KLHL3, KLHL6, KNL1, KRT15, KRT19, KRT7, KSR2, L3MBTL3, LAMA3, LAMP3, LAPTM5, LDB2, LDLRAD2, LGALS9, LHFPL2, LHX6, LIMCH1, LIMK2, LIMS3, LIPG, LMO2, LONRF3, LPCAT2, LPXN, LRRC4, LRRC70, LRRC8A, LRRC8B, LRRK1, LUZP1, LYAR, LYL1, LYPD1, LYVE1, MALL, MANSC1, MAP2K6, MCAM, MCM10, MCTP1, MCUB, MECOM, MEGF6, MERTK, MFNG, MFRP, MGAT4A, MGAT5B, MGP, MGST2, MID2, MKI67, MLIP, MLKL, MMP1, MMP10, MMP15, MMP16, MMRN1, MMRN2, MOV10L1, MPP1, MPZL2, MPZL3, MRAP2, MTSS1, MYBL2, MYCT1, MYEOV, MYLK2, MYRIP, MYZAP, N4BP3, NALCN, NBEAL2, NCAPG, NCEH1, NDRG4, NECTIN1, NFATC1, NFATC2, NFIB, NHSL2, NLGN1, NLRP1, NLRP14, NLRP2, NNMT, NOL4L, NOS1AP, NOS3, NOTCH4, NOVA2, NOX4, NPR1, NR3C2, NR5A2, NRARP, NRCAM, NRG1, NRG3, NRGN, NRP2, NRROS, NSG1, NUSAP1, OAS1, ODC1, OIP5, ORC1, OSGIN1, P2RY2, PALMD, PANX2, PARP12, PAX9, PCDH1, PCDH10, PCDH12, PCDH17, PCDH7, PCDHAC2, PCSK1, PDE10A, PDE2A, PDE4B, PDGFB, PDGFD, PECAM1, PGF, PHOSPHO2-KLHL23, PIEZO2, PIK3C2B, PIK3CG, PIM3, PIR, PKHD1L1, PKIA, PKIG, PKN3, PLA2G4A, PLCG2, PLCL1, PLD1, PLEKHA7, PLEKHG1, PLK1, PLK4, PLPP4, PLVAP, PLXNA2, PLXNA4, PMEPA1, PNP, PODXL, POP1, POU4F1, PPP1R13B, PPP1R16B, PRCP, PREX1, PREX2, PRKACB, PRKAR2B, PRKCE, PRKCH, PRMT2IP, PROCR, PROX1, PRR29, PRSS3, PRTG, PRXL2A, PTCD1, PTGS2, PTHLH, PTPN22, PTPRB, PTPRD, PTPRE, PTX3, PVR, RAB3D, RAC2, RALA, RAMP2, RAPGEF3, RAPGEF5, RASAL3, RASGRP3, RASIP1, RASSF2, RASSF3, RELL1, RESF1, RFLNA, RFX2, RGPD1, RGPD6, RGPD8, RGS5, RGS7BP, RHOJ, RHPN1, RNASE1, RNF121, RNF144B, RNF19B, ROBO4, RPGR, RPH3AL, RPP25, RPS6KA1, RPS6KA5, RPS6KL1, RRM2, RSPO3, RUMY2, S1PR1, SACK1D, SAMSN1, SAPCD2, SASH1, SCARF1, SCN8A, SCUBE1, SEL1L3, SELP, SEMA3D, SEMA3F, SEMA3G, SEMA4D, SEMA6B, SERPINB2, SERPINB8, SERPINB9, SERPIND1, SH2D3C, SH3BGRL2, SH3BP5, SH3TC1, SHANK3, SHE, SHISA3, SHROOM4, SHTN1, SIM1, SIPA1L2, SIRPB2, SKAP2, SKIL, SLAIN1, SLC12A7, SLC17A9, SLC29A1, SLC30A1, SLC35F2, SLC40A1, SLC43A2, SLC44A5, SLC45A3, SLC47A1, SLC4A11, SLC7A11, SLC7A8, SLCO4A1, SMAD6, SMAD9, SNAI1, SNCA, SNCG, SNRK, SOX13, SOX17, SOX18, SOX4, SOX7, SP8, SPAG1, SPHK1, SPINK1, SPINT1, SPNS2, SPOCK1, SPR, SPTBN2, SPTBN5, ST6GAL1, ST6GALNAC3, ST8SIA4, STAB1, STEAP1, STEAP1B, STIL, STK32B, STRIP2, STX11, STX3, STXBP2, STYK1, SULF1, SULF2, SULT1B1, SULT1E1, SVIP, SYBU, SYNGR2, SYNPO, TACSTD2, TAL1, TAMALIN, TBC1D30, TBC1D3H, TCF4, TDRD10, TEK, TFEC, TGFB1, TGM2, THBD, THBS1, THSD1, THSD7A, TIE1, TINAGL1, TIPE3, TLE2, TLE3, TLL1, TLNRD1, TM4SF18, TM6SF1, TMC6, TMCC3, TMEM163, TMEM200C, TMEM255B, TMEM37, TNFAIP2, TNFAIP8L2-SCNM1, TNFRSF10C, TNFRSF11A, TNFRSF25, TNFSF15, TNIK, TOX, TPD52, TPK1, TRIM47, TRIM7, TSPAN11, TSPAN12, TSPAN15, TSPAN18, TSPAN8, TXNDC5, UNC13D, UPP1, USHBP1, USP18, VEPH1, VWF, WDFY4, WSCD1, YES1, ZCCHC2, ZDHHC13, ZDHHC21, ZFPM2, ZMAT1, ZNF117, ZNF185, ZNF438, ZNF467, ZNF521, ZNF697, ZNF704, ZNF792, ZSCAN31, ZWINT

Column: mmc5.xlsx-HUV1-Unnamed_16
Genes (1174): ABAT, ABCA1, ABCA13, ABCC3, ABCC4, ABCC6, ABHD12, ABTB1, ABTB2, ABTB3, ACOT1, ACOX2, ACSL3, ACSM5, ACSS3, ACTA1, ACTA2, ACTC1, ACTG2, ACTN3, ADA, ADAM11, ADAM12, ADAM33, ADAM8, ADAMTS12, ADAMTS13, ADAMTS14, ADAMTS15, ADAMTS16, ADAMTS2, ADAMTSL4, ADCYAP1R1, ADGRB2, ADRA2C, AEBP1, AFAP1L2, AFF2, AFF3, AGMO, AGTR1, AHRR, AJAP1, AK5, AKR1B10, AKR1C1, AKR1C2, AKT2, ALDH1L2, ALDH3B1, ALPK2, ALPL, AMPD3, ANGPT1, ANK1, ANK2, ANK3, ANKH, ANKRD34A, ANKRD35, ANKRD65, ANTXR1, AOX1, APBA1, APOBEC3C, APOBEC3G, APOC1, APOE, AQP7, ARC, AREG, ARHGAP22, ARHGAP28, ARHGAP44, ARHGEF25, ARHGEF35, ARHGEF40, ARHGEF5, ARID3A, ARID5B, ARL4D, ARNT2, ARPIN-AP3S2, ARPP21, ARRDC4, ARSI, ASAH1, ASB2, ASS1, ASXL3, ATF3, ATP1A2, ATP6V1G2, ATRNL1, AXIN2, B3GALT1, B3GNT9, B4GALT4, BAALC, BAIAP2L1, BAMBI, BCHE, BCL11A, BCL6, BDKRB1, BDKRB2, BDNF, BEGAIN, BEND5, BEND6, BEST1, BEX1, BHLHE41, BHMT2, BICC1, BMPR1A, BMPR1B, BOC, BORCS8-MEF2B, BRSK1, C10orf90, C11orf87, C11orf96, C14orf132, C16orf86, C16orf89, C1QL1, C1QTNF1, C1QTNF7, C1R, C1S, C2, C21orf91, C2orf81, C7, CA11, CA12, CACNA1A, CACNA1C, CACNA1H, CACNA1S, CADM1, CADPS, CAMK1D, CAMK1G, CAMK2A, CAMK2D, CAMK4, CAP2, CASQ2, CATSPERT, CCBE1, CCDC102B, CCDC150, CCDC152, CCDC180, CCDC68, CCDC8, CCDC89, CCN4, CCN5, CCND2, CCR7, CD248, CD4, CD44, CDC14B, CDC50B, CDH15, CDH6, CDK15, CDK18, CDK20, CDKN1C, CDKN2B, CDX1, CEBPB, CEBPD, CEMIP, CEND1, CERKL, CFD, CHI3L1, CHPF, CHRD, CHRNA1, CHRND, CHRNG, CHST2, CIART, CILP2, CKB, CKM, CLCA2, CLDN11, CLEC3B, CLIC3, CLIP3, CLMN, CLMP, CLSTN2, CMBL, CMKLR1, CNIH2, CNIH3, CNN1, CNNM2, COL11A1, COL12A1, COL13A1, COL14A1, COL15A1, COL16A1, COL19A1, COL1A1, COL1A2, COL21A1, COL22A1, COL24A1, COL26A1, COL3A1, COL5A3, COL6A1, COL6A2, COL6A3, COL7A1, COL9A2, COPZ2, CORIN, CORO2B, COX7A1, COXFA4L2, CPA4, CPE, CPEB2, CPED1, CPNE7, CPQ, CPS1, CPXM1, CPZ, CRABP1, CRABP2, CREB3L1, CREB5, CRHBP, CRISPLD2, CSAG1, CSDC2, CSF1R, CSMD3, CSPG4, CSRNP3, CSRP2, CST1, CTSK, CTTNBP2, CUZD1, CX3CL1, CXCL12, CXXC5, CYB5R2, CYBRD1, CYGB, CYP1B1, CYP3A7, CYS1, CYTH3, DAAM2, DACT1, DACT3, DBP, DCBLD2, DCC, DCDC2, DCLK1, DCN, DDIT3, DDR1, DDX43, DENND2A, DENND2B, DEPDC7, DES, DHRS13, DIO3, DIPK1A, DIRAS1, DIRAS2, DLG3, DLG5, DLK1, DNAAF19, DNAI3, DNAJC6, DNER, DNM1, DOCK11, DPF3, DPPA4, DPY19L2, DRP2, DSEL, DSG2, DSP, DTX3, DUSP2, EBF1, EBF2, ECM1, ECM2, EDA2R, EDNRA, EFHD1, EFNB3, EFS, EGFLAM, EGFR, EGR1, EGR2, EHD3, ELFN2, ELN, ELOVL4, EMILIN1, ENO3, ENOX1, ENPEP, ENPP2, EPB41L1, EPB41L4B, EPDR1, EPHA3, EPHA5, EPHA7, EPHB3, EPS8, EPS8L2, EPSTI1, ERAP2, EREG, ERRFI1, ESPNL, ETV1, EYA1, EYA4, F10, F13A1, FABP3, FAH, FAIM2, FAM110B, FAM131B, FAM13A, FAM13C, FAM149A, FAM162B, FAM167A, FAM180A, FAM20C, FANCE, FAP, FAT1, FAT2, FAXDC2, FBLN1, FBLN2, FBXO32, FCGR1A, FGF1, FGF2, FGF5, FGF7, FIBCD1, FLRT3, FLVCR2, FMN1, FMN2, FMOD, FN1, FNDC5, FOS, FOSB, FOXC1, FOXC2, FOXD1, FOXF1, FOXF2, FOXL1, FOXP2, FOXQ1, FRZB, FSIP2, FST, FXYD6, FZD1, FZD2, FZD7, FZD8, FZD9, G0S2, GABRA2, GADD45B, GAL, GAL3ST4, GALNT15, GALNT5, GAP43, GAREM1, GAS1, GAS7, GBP3, GCOM1, GDF10, GDF5, GDNF, GEM, GFAP, GFPT2, GGT1, GGT7, GJB2, GJD4, GLCCI1, GLI1, GLI2, GLIS1, GLT8D2, GNG2, GPC1, GPC4, GPC6, GPM6B, GPNMB, GPR39, GPR75-ASB3, GPRASP1, GPRC5C, GPSM1, GPX7, GRAMD2B, GREM1, GRIA1, GRIA4, GRIN2A, GRIN2C, GSE1, GSTM2, GSTM5, GXYLT2, GYG2, GYPC, GYPE, H2AC18, H2AC19, H2AC6, H2BC21, H2BC5, H3C4, H4C8, HAS2, HCAR1, HCFC1R1, HCN2, HDDC2, HECW1, HENMT1, HEPH, HEY2, HEYL, HGF, HLA-DPB1, HOXB5, HPGD, HRC, HS3ST3A1, HS3ST3B1, HSD11B1, HSD17B8, HSPA12A, HSPB6, HSPB7, HSPE1-MOB4, HTR2A, ICAM5, IER5L, IFI30, IFI44L, IFIT2, IFITM1, IFITM10, IGDCC4, IGF2, IGFBP1, IGFBP3, IGFBP5, IGFBP6, IGFN1, IGSF8, IHO1, IKZF2, IL11, IL1B, IL1R1, INAFM1, INHA, INHBE, INSC, IP6K3, IQCN, IQSEC3, IRAG1, IRAG2, IRS1, IRS2, IRX3, ISLR, ISLR2, ISYNA1, ITGA11, ITGA4, ITGA7, ITGA8, ITGBL1, ITIH4, ITM2C, JAKMIP2, JAM2, KANK2, KAZALD1, KAZN, KBTBD11, KCND1, KCND2, KCNE3, KCNE4, KCNF1, KCNG1, KCNJ12, KCNJ8, KCNK12, KCNK2, KCNK3, KCNMA1, KCNS3, KCP, KIAA1217, KIAA1614, KIAA1755, KIF5A, KLHL38, KLHL41, KLKB1, KLRC2, KLRC3, KLRC4, KLRK1, KREMEN1, KRT17, KY, KYNU, L1CAM, LAMA1, LAMA2, LAMB3, LARGE1, LARP6, LCNL1, LCP1, LCP2, LDB3, LDHD, LEF1, LGALS3, LGALS3BP, LHFPL6, LHPP, LIF, LIN7A, LITAF, LMOD1, LNPK, LOC728392, LOXL1, LOXL3, LOXL4, LPAR1, LPIN3, LRATD1, LRFN5, LRIG1, LRP1, LRP1B, LRP4, LRRC17, LRRN3, LRRN4CL, LSAMP, LSP1, LTK, LUM, LURAP1L, LY6E, LY6K, LYNX1, LZTS1, MAB21L1, MAB21L2, MACROH2A2, MAF, MAFB, MAGEA12, MAGED4, MAGED4B, MAMDC2, MAN1C1, MANBA, MAP1A, MAP1LC3C, MAP9, MAPK10, MAPK15, MATN2, MBOAT2, MEGF10, MEIS3, MEOX2, MEST, METRN, METRNL, MFAP4, MGAT3, MGLL, MGMT, MICOS10-NBL1, MID1IP1, MLPH, MMP11, MMP3, MN1, MOB3B, MORC4, MOXD1, MPP2, MPZ, MR1, MRAS, MRC2, MRGPRF, MSC, MSX1, MSX2, MT1A, MT1E, MT1G, MT1M, MT1X, MT2A, MTCL3, MTSS2, MUC20, MUSK, MUSTN1, MXRA5, MXRA8, MYBL1, MYBPH, MYH3, MYH8, MYL1, MYL11, MYL9, MYO18B, MYOCD, MYOD1, MYOG, MYOM1, MYSM1, NAALAD2, NAGS, NAP1L3, NBL1, NCAM1, NDN, NDNF, NDRG2, NDUFC2-KCTD14, NEB, NECAB1, NECAB2, NECAB3, NEFL, NEFM, NEO1, NGEF, NGFR, NHERF1, NHS, NIBAN1, NID2, NIM1K, NKD1, NKD2, NKX6-1, NOTCH3, NPC1L1, NPR3, NPTX1, NR0B1, NR1D1, NR1H3, NR2F1, NRIP2, NTM, NTN1, NTNG1, NTNG2, NTRK3, NUP210, NUPR1, NXPH4, OLAH, OLFM2, OLFML1, OLFML2A, OLFML2B, OLFML3, OPLAH, OSCAR, OSMR, OSR1, OSR2, OXTR, P2RX6, PABPC1L, PADI2, PAG1, PAK1, PAK6, PALLD, PALM2AKAP2, PAMR1, PAPLN, PAPPA, PAQR5, PARD6G, PARP8, PAX8, PBX1, PC, PCBP3, PCDH18, PCDHGA1, PCDHGA2, PCDHGA3, PCDHGA5, PCDHGC5, PCNX2, PCOLCE, PCYOX1, PDE1B, PDE4DIP, PDE5A, PDE9A, PDGFC, PDGFRA, PDGFRB, PDZD2, PDZRN3, PEDS1-UBE2V1, PEG3, PER3, PFKFB2, PFKFB4, PGA5, PGAM4, PGAP4, PHGDH, PHLDA2, PHYHD1, PIANP, PID1, PIK3R2, PIP4P2, PIP5KL1, PKDCC, PKIB, PKNOX2, PLA2R1, PLAAT4, PLAC9, PLCD4, PLCE1, PLCH2, PLEKHA4, PLIN2, PLIN4, PLPP7, PLPPR4, PLTP, PLXDC1, PMM1, POLR2J2, POPDC3, POSTN, POU3F1, PPARG, PPARGC1A, PPFIBP2, PPL, PPP1R14A, PPP1R1B, PPP1R3C, PRDM8, PRG4, PRICKLE2, PRKCA, PRKG2, PRPH2, PRR16, PRRX1, PRSS12, PSD, PSD3, PSD4, PTGDR2, PTGDS, PTGER2, PTGES, PTGFR, PTN, PTPN13, PTPN3, PTPRN, PTPRU, PWWP3B, PXYLP1, PYGB, PYGM, PYROXD2, QPRT, RAB26, RAB27B, RAB31, RAB3IL1, RAB42, RAB6C, RADIL, RAI2, RANBP3L, RAPGEFL1, RASL10B, RASL11A, RASL11B, RASL12, RASSF5, RBM20, RBP1, RCOR2, RDH10, REEP2, RET, RGMA, RGS16, RGS17, RGS4, RGS9, RHBDL1, RHOQ, RIMBP3B, RIN1, RIPOR2, RIPOR3, RNF112, RNF150, RNF157, RNF212, ROBO2, ROR2, RRAD, RTL5, RTN1, RTN4RL1, RUNX1, RUNX2, RUNX3, RXRA, RYR1, S100A4, S1PR2, S1PR3, SACK1H, SALL1, SALL2, SARDH, SATB1, SATB2, SBSN, SCD, SCG2, SCG5, SCN2A, SDC1, SDC2, SDK1, SECTM1, SELENOP, SEMA3A, SEMA3B, SEMA3C, SEMA5A, SEMA7A, SEPTIN4, SEPTIN9, SERINC5, SERPINA3, SERPINE2, SERPINF1, SERPING1, SERPINI1, SERTAD4, SESN3, SETBP1, SFMBT2, SFRP1, SFRP2, SFRP4, SGCA, SGCD, SGPP1, SH3BP1, SH3PXD2A, SHD, SHOX2, SIDT1, SIX1, SIX2, SIX4, SLC13A3, SLC13A4, SLC14A1, SLC16A12, SLC16A2, SLC16A6, SLC1A2, SLC1A3, SLC20A2, SLC22A17, SLC22A23, SLC22A3, SLC24A3, SLC25A27, SLC2A12, SLC30A10, SLC38A3, SLC38A4, SLC39A6, SLC4A3, SLC4A4, SLC5A3, SLC67A1, SLC6A1, SLC6A12, SLC6A13, SLC6A15, SLC6A7, SLC6A9, SLC7A14, SLC7A4, SLC7A8, SLC9A3, SLC9A9, SLITRK2, SLITRK5, SLITRK6, SMAD7, SMARCD3, SMIM3, SMOC1, SMTNL2, SMYD1, SNAI2, SNAP25, SNCB, SNED1, SNTA1, SNTB1, SOBP, SOD3, SORCS2, SOX11, SOX5, SOX6, SOX9, SPATA18, SPATS2L, SPEG, SPIN2A, SPIRE2, SPON2, SPTLC3, SRGAP3, SSBP2, SSC5D, SSPN, ST6GALNAC2, ST8SIA1, ST8SIA2, STAC3, STAMBPL1, STBD1, STC2, STEAP3, STIMATE-MUSTN1, STMN3, STRA6, STX1B, STXBP5, STXBP6, SUGCT, SUSD2, SV2A, SVEP1, SYN1, SYNDIG1, SYNPO2, SYNPO2L, SYPL2, SYT12, SYT7, SYTL2, SYTL5, TAGLN, TBX15, TBX18, TBX2, TBX3, TBX4, TBX5, TBXAS1, TCEA3, TCEAL7, TCF7, TEAD3, TEC, TEF, TENM4, TENT5A, TENT5B, TFAP2C, TGFB2, TGFB3, TGFBI, THBS2, THNSL2, THRB, THY1, TIAM1, TIMP1, TIMP3, TIMP4, TLN2, TLR2, TLR6, TMED7-TICAM2, TMEFF2, TMEM100, TMEM108, TMEM116, TMEM119, TMEM132B, TMEM132D, TMEM191C, TMEM198, TMEM200B, TMEM26, TMEM8B, TMEM92, TMT1A, TMTC1, TNC, TNFAIP6, TNFAIP8, TNFRSF11B, TNFRSF19, TNFRSF6B, TNFSF13B, TNNC1, TNNC2, TNNI1, TNNI2, TNNT1, TNNT2, TNNT3, TOB1, TPBG, TPCN1, TREM1, TRHDE, TRIB2, TRIM39-RPP21, TRIM55, TRIM62, TRIM9, TRNP1, TRO, TRPA1, TRPC4, TRPC6, TRPS1, TRPV2, TSLP, TSPYL5, TTC39B, TUB, TUBB2A, TUBB2B, TUSC3, TWIST1, TXLNB, TXNIP, UBASH3B, UCN2, UNC5C, USP6, UST, VANGL2, VASH2, VASN, VAT1L, VCAN, VDR, VEGFA, VGF, VGLL3, VSIG10L, VSTM4, VWA1, WDFY2, WDR91, WFDC1, WFIKKN2, WNT16, WNT4, WNT5A, WNT5B, WNT7B, YAP1, ZAP70, ZCCHC24, ZFHX4, ZIC1, ZIC2, ZIC4, ZIC5, ZNF135, ZNF154, ZNF334, ZNF385A, ZNF415, ZNF423, ZNF439, ZNF454, ZNF503, ZNF506, ZNF558, ZNF559-ZNF177, ZNF667, ZNF671, ZNF844, ZNF853, ZNF883, ZP1, ZSCAN18
